Gene lists read by software from the paper's tables and supplementary files (Rummagene). Names were converted to human gene symbols, whatever the organism studied; row order is not kept.

Genes (8): HES1, HES5, NOTCH1, NOTCH2, NOTCH3, NOTCH4, PTCRA, PTGFRN
Column: pone.0041001.s014.xls-Sheet1-Unnamed_0
Caption: wild-type PTGFRN, NOTCH2 and its targets (PTCRA, HES1, HES5) are less affected in cancer (**Table S6**)  Gene expression of PTGFRN, NOTCH gene and Notch-targed genes based on Notch signaling pathway in KEGG. (XLS)  Click here for additional data file

Genes (5): NOTCH1, NOTCH2, NOTCH3, NOTCH4, PTGFRN
Column: pone.0041001.s014.xls-Sheet1-Unnamed_1

Genes (5): DTX1, DTX2, DTX3, DTX3L, DTX4
Column: pone.0041001.s014.xls-Sheet2-DTX2

Genes (2): RBPJ, RBPJL
Column: pone.0041001.s014.xls-Sheet2-RBPJL

Genes (100): CERT1, COL10A1, COL11A1, COL11A2, COL12A1, COL13A1, COL14A1, COL15A1, COL16A1, COL17A1, COL18A1, COL19A1, COL1A1, COL1A2, COL20A1, COL21A1, COL22A1, COL23A1, COL24A1, COL25A1, COL27A1, COL28A1, COL2A1, COL3A1, COL4A1, COL4A2, COL4A3, COL4A4, COL5A1, COL5A2, COL5A3, COL6A1, COL6A2, COL6A3, COL6A5, COL6A6, COL7A1, COL8A1, COL8A2, COL9A1, COL9A2, COL9A3, ITGA1, ITGA10, ITGA11, ITGA2, ITGA2B, ITGA3, ITGA4, ITGA5, ITGA6, ITGA7, ITGA8, ITGA9, ITGB1, ITGB1BP1, ITGB2, ITGB3BP, ITGB4, ITGB5, ITGB6, ITGB7, ITGB8, ITGBL1, LAMA1, LAMA2, LAMA3, LAMA4, LAMA5, LAMB1, LAMB2, LAMB3, LAMB4, LAMC1, LAMC2, LAMC3, LAMP1, LAMP3, MMP1, MMP10, MMP11, MMP13, MMP14, MMP15, MMP16, MMP17, MMP19, MMP2, MMP20, MMP21, MMP23B, MMP24, MMP25, MMP26, MMP27, MMP3, MMP7, MMP8, MMP9, NMRK2
Column: pone.0041001.s015.xls-Table_S4-Unnamed_0
Caption: collagen-type genes, including type I–IX collagen, are up-regulated 10- to 1000-fold in cancer tissue (**Table S7**)  Expression of collagen, MMP, laminins and intergrins. (XLS)  Click here for additional data file

Genes (102): CERT1, COL10A1, COL11A1, COL11A2, COL12A1, COL13A1, COL14A1, COL15A1, COL16A1, COL17A1, COL18A1, COL19A1, COL1A1, COL1A2, COL20A1, COL21A1, COL22A1, COL23A1, COL24A1, COL25A1, COL27A1, COL28A1, COL2A1, COL3A1, COL4A1, COL4A2, COL4A3, COL4A4, COL5A1, COL5A2, COL5A3, COL6A1, COL6A2, COL6A3, COL6A5, COL6A6, COL7A1, COL8A1, COL8A2, COL9A1, COL9A2, COL9A3, ITGA1, ITGA10, ITGA11, ITGA2, ITGA2B, ITGA3, ITGA4, ITGA5, ITGA6, ITGA7, ITGA8, ITGA9, ITGB1, ITGB1BP1, ITGB2, ITGB3BP, ITGB4, ITGB5, ITGB6, ITGB7, ITGB8, ITGBL1, LAMA1, LAMA2, LAMA3, LAMA4, LAMA5, LAMB1, LAMB2, LAMB3, LAMB4, LAMC1, LAMC2, LAMC3, LAMP1, LAMP3, MMP1, MMP10, MMP11, MMP12, MMP13, MMP14, MMP15, MMP16, MMP17, MMP19, MMP2, MMP20, MMP21, MMP23B, MMP24, MMP25, MMP26, MMP27, MMP28, MMP3, MMP7, MMP8, MMP9, NMRK2
Column: pone.0041001.s015.xls-Table_S4-Unnamed_1

Genes (216): AACS, ADAM23, ADD3, ADGRL2, ALDH3A2, ALG11, ALKBH3, AMACR, AMT, AP3M1, APP, ARMCX4, ARSD, ASCC1, ATP5F1C, BAG6, BEX3, BMP1, BPTF, C1QC, CALML4, CCDC50, CEP20, CIAO1, CIPC, CLEC2D, CLK1, CLK4, CLSTN1, COL6A3, CTNND1, D2HGDH, DAZAP2, DELE1, DGCR6L, DMBT1, DSC2, DST, DYNLL2, DYRK2, EEF1B2, EEF1D, EML2, EMSY, EPB41L3, ERRFI1, ESRP1, EXOSC3, F3, FAM114A1, FAM171A1, FAM221A, FAM53B, FAT1, FAXDC2, FBLN2, FKBP7, FLNA, FN1, FUT3, FYRD1, GLYCTK, GNB4, GOLGA4, GORAB, GOSR2, GPR132, GPSM3, GSN, GUK1, HEG1, HMGCS1, HMGN1, HNMT, HNRNPAB, HNRNPD, HSD17B10, IFNLR1, INTS10, IP6K2, ITM2C, ITPRID2, JAML, KAT6A, KIAA1217, KIF13A, KLHL2, KMT2E, LAS1L, LETMD1, LMO7, LRRFIP2, LRRN2, LSR, LYPLA2, LYSMD4, MAP4K5, MCFD2, METTL2B, MFF, MGAT1, MPST, MRPL33, MSH5, MSL1, MTMR11, MTMR3, MTURN, MUC4, MYADM, MYH11, NFATC2, NFIA, NIT1, NOX1, NR2C2AP, NUMB, OGA, ORMDL1, OSTC, PAK2, PAPOLA, PARD3, PCED1B, PCK2, PDGFA, PDLIM2, PGAP3, PGPEP1, PHB2, PI4KB, PILRA, PLA2G2A, PLAGL2, PLEC, PLEKHM2, PLOD2, PML, POC5, PPP1R35, PRDM1, PRDM2, PRKAA1, PRPF38B, PRUNE1, PTPN3, PUM2, RAB25, RAB40B, RBM33, RBPMS, RCOR3, REPIN1, RETSAT, RFFL, RHBDD2, RNF146, RPS2, RPS24, RPS9, SAMD9, SARAF, SCPEP1, SCRIB, SEC31A, SETX, SH3BP5, SLC25A44, SLC37A2, SLC71A2, SLK, SMARCC2, SPECC1, SPRY1, SREBF1, SULF1, SURF4, SYNRG, TACC1, TCERG1, TCF7L2, TCOF1, TET2, TEX264, TFDP1, THAP5, THYN1, TIMMDC1, TLDC2, TMEM168, TMEM230, TP53INP1, TPD52L2, TPM1, TRA2A, TRPM4, TSSC4, TTL, TXNDC11, UBA7, USO1, USP10, USP12, VAPA, YTHDF1, YTHDF2, YWHAZ, ZBED11, ZBTB24, ZBTB43, ZFAND5, ZMIZ1, ZNF263, ZNF655, ZNF770, ZNHIT1
Column: pone.0041001.s012.xls-Sheet1-Unnamed_0
Caption: tissue and normal tissue, respectively. We next compared the differential exon skipping (DES) events (**Table S4**)  Differential exon skipping events between normal, adjacent non-tumor and cancer tissues. (XLS)  Click here for additional data file

Genes (31): ARF1, B2M, CALM3, CD74, CEACAM5, COL1A1, COL3A1, COX6C, DAZAP2, EEF1A1, FABP1, HLA-A, HLA-B, HNRNPA3, ITM2C, JUN, LGALS4, MEP1A, MUC2, NOTCH2, NXPE4, OC90, OLFM4, PABIR3, PCBD2, PEBP1, RGPD2, TMSB4X, TPT1, TSPAN15, UBB
Column: pone.0041001.s013.xls-defuse_filtered-gene1; pone.0041001.s013.xls-defuse_filtered-gene_name1
Caption: pair-ends reads in different samples. Although various results were generated by deFuse and TopHat-Fusion (**Table S5**)  Gene fusion analysis. (XLS)  Click here for additional data file

Genes (5): B2M, CEACAM5, MUC20, PCBP2, PTGFRN
Column: pone.0041001.s013.xls-tophat-fusion_filtered-ensembl_gene1; pone.0041001.s013.xls-tophat-fusion_filtered-gene1; pone.0041001.s013.xls-tophat-fusion_filtered-gene_name1
Caption: pair-ends reads in different samples. Although various results were generated by deFuse and TopHat-Fusion (**Table S5**)  Gene fusion analysis. (XLS)  Click here for additional data file

Genes (14): ADD3, CTNND1, EPB41L3, F3, LMO7, MUC4, MYH11, PDGFA, PML, PRDM2, RAB40B, TCF7L2, TSSC4, TTL
Column: pone.0041001.pdf-1-Unnamed_0

Paper: PMC3414479
